Source: Rummagene, which extracts columns of genes from supplementary tables. Genes are given as human symbols even where the study used another organism, and not in the table's order.

Genes (7): CDH1, SNAI1, SNAI2, TWIST1, VIM, ZEB1, ZEB2
Column: ncomms12231.nxml--Genes
Caption: alterations in CDH1, VIM, ZEB1, ZEB2, SNAI1, SLUG (also known as SNAI2) and TWIST (**Table 1**)  Lung adenocarcinoma/normal lung fold changes of EMT-related genes in the Oncomine data setsCDH1VIMZEB1ZEB2SNAI1SLUGTWIST

Paper: PMC4963474
